Source: Rummagene, which extracts columns of genes from supplementary tables. Genes are given as human symbols even where the study used another organism, and not in the table's order.

Genes (117): NME8, GGT5, RUNX1, SLC18A2, ZNF559-ZNF177, CIART, PI15, MFAP4, NPY1R, STEAP2, SOWAHA, ZC2HC1A, SSC5D, PCDHGA10, GSTA3, GLI1, SLFN5, ST6GAL1, EPHA7, CCNJL, DOK4, B3GALT5, ABCC11, AGTR1, IL1R1, SLC12A3, ELOVL2, DBX2, ELMO1, PPIL6, SNX22, MATN2, TLCD1, SP5, NANOGP8, CRB3, NEGR1, VNN1, PCDHGA5, ALX4, MYEOV, OSMR, CNTFR, GPC3, STEAP4, LTBP4, PCDHGA2, TMPRSS6, S100A3, TNNI3K, OAZ3, SEMA3E, B3GNT7, ATP5F1E, HHLA2, KIF18A, CHST2, TIGAR, C6, ZAN, TYMS, AHDC1, NWD2, GLIS3, STC1, FAM111B, IL17RD, KAZALD1, HSF5, PPP1R36, MEIKIN, ITGA5, PITX1, GSDME, ARHGAP23, CNTN4, RXRA, RARG, TGM1, HYKK, SLC16A11, TUBA1C, LRRC4, ST6GALNAC5, RFESD, GPR162, CCDC71L, EDIL3, ST3GAL1, MRC1, S100Z, TPPP, KCNMB1, ABCG2, ACAP3, ZNF726, RP1L1, DEGS2, ALS2CL, LGI1, PAPSS2, KCNK7, CIMIP2B, SLC7A5, JPH2, FAM47E, PSCA, TK1, RAI2, IQGAP2, CNTN3, CNTNAP3B, IL19, ADAM11, NRG3, DOK3, ATP8B4
Column: mbio.03125-22-s0007.xlsx-NegativeBipartiteNetwork-Unnamed_1

Genes (34): ESCO2, F13A1, TIGAR, CDC6, MAP6, ZNF683, WFDC10B, ZSWIM5, ANKRD34B, IL10, SLC6A4, CYP24A1, NOS1, ADAMTS9, PPP1R36, C19orf84, BCAR3, NOX1, CCDC175, CCDC146, SLC4A10, INPP5J, CHRNA6, ELOVL2, TRAM1L1, CD209, PLTP, SKOR1, ANKRD30A, CTXND1, TRIM14, ILDR2, CDKN3, CCDC40
Column: mbio.03125-22-s0010.xlsx-NegativeIon_Human_xMWAS-Unnamed_1

Paper: PMC9765465
